Paper: PMC11186762
Source: Rummagene, which extracts columns of genes from supplementary tables. Genes are given as human symbols even where the study used another organism, and not in the table's order.

Column: 41591_2024_2934_MOESM1_ESM.pdf-21-Unnamed_0
Genes (18): FGF4, RBM10, TP53, MCL1, PIK3CA, PIK3R1, SMAD4, TSC1, CDKN1A, BAP1, MTAP, MDM2, CREBBP, PPP2R1A, APC, RB1, EGFR, ARID1A

Column: 41591_2024_2934_MOESM1_ESM.pdf-22-PTEN
Genes (11): FGF19, TERT, BCL2L1, ARFRP1, MYC, ZNF217, FGF3, STAG2, DNMT3A, KDM6A, ATM

Column: 41591_2024_2934_MOESM1_ESM.pdf-23-Unnamed_0
Genes (16): TP53, FANCG, IDH1, CDKN2B, MYC, PTEN, LYN, LRP1B, MCL1, TERT, FOXP1, CDKN2A, BAP1, PBRM1, PIK3CA, MTAP

Column: 41591_2024_2934_MOESM1_ESM.pdf-24-Unnamed_0
Genes (11): CDKN2B, FGF19, EP300, STAG2, TSC1, CCND1, CDKN1A, NCOR1, LRP1B, SMARCA4, ARID1A

Column: 41591_2024_2934_MOESM1_ESM.pdf-25-ATM
Genes (13): SF3B1, PIK3CA, KMT2C, MDM2, CDKN2A, CHEK2, FRS2, CREBBP, FGF4, GNA13, ZNF703, PTEN, FGF3

Column: 41591_2024_2934_MOESM1_ESM.pdf-26-TP53
Genes (7): FAT1, FBXW7, MTAP, MUTYH, BAP1, ERBB2, RB1
